Paper: PMC9641937
Source: Rummagene, which extracts columns of genes from supplementary tables. Genes are given as human symbols even where the study used another organism, and not in the table's order.

Column: 12915_2022_1449_MOESM1_ESM.xlsx-Supplemental_table_6-Unnamed_11
Caption: those available in both BBJ (EAS participants) and UKBB (EUR participants), respectively (Additional file **1**)  Additional file 1: Table S1. Description of all phenotypes derived from each GWAS of East Asian and European individuals. Table S2. Comparison of the equivalent phenotypes derived from each GWAS of East Asian and European individuals. Table S3. Description of all phenotypes and statistics for baseline annotations derived from each GWAS of East Asian and European individuals. Table S4. Description of all phenotypes and statistics for evolutionary annotations derived from each GWAS of East Asian and European individuals with heritability z>7. Nominally significant enrichments (p < 0.05) are provided and FDR significant (q < 0.05) results are highlighted. Table S5. Traits from the UK Biobank included in the Phenome-Wide Association Study. The number of cases and controls and trait description are shown. Table S6. Significant association of Denisovan-introgressed variants with phenotypic traits from the Pan UKB in EAS. Beta value, SE, p-value, FDR q-value, gene annotation, predicted function, MAF, p value heterogeneity and q value heterogeneity are also reported. Table S7. Significant association of Neanderthal-introgressed variants with phenotypic traits from the Pan UKB in EAS. Beta value, SE, p-value, FDR q-value, gene annotation, predicted function, MAF, p value heterogeneity and q value heterogeneity are also reported. Table S8. Significant association of shared Denisovan- and Neanderthal-introgressed variants with phenotypic traits from the Pan UKB in EAS. Beta value, SE, p-value, FDR q-value, gene annotation, predicted function, MAF, p value heterogeneity and q value heterogeneity are also reported. Table S9. Significant association of Neanderthal-introgressed variants with phenotypic traits from the Pan UKB in EUR. Beta value, SE, p-value, FDR q-value, gene annotation, predicted function, MAF, p value heterogeneity and q value heterogeneity are also reported. Table S10. Significant association of Neanderthal-introgressed variants with phenotypic traits from the Pan UKB in CSA. Beta value, SE, p-value, FDR q-value, gene annotation, predicted function, MAF, p value heterogeneity and q value heterogeneity are also reported. Table S11. Significant association of Neanderthal-introgressed variants with phenotypic traits from the Pan UKB in MID. Beta value, SE, p-value, FDR q-value, gene annotation, predicted function, MAF, p value heterogeneity and q value heterogeneity are also reported. Table S12. Significant association of Denisovan-introgressed variants with phenotypic traits from the Pan UKB in CSA. Beta value, SE, p-value, FDR q-value, gene annotation, predicted function, MAF, p value heterogeneity and q value heterogeneity are also reported. Table S13. Significant association of shared Denisovan- and Neanderthal-introgressed variants with phenotypic traits from the Pan UKB in CSA. Beta value, SE, p-value, FDR q-value, gene annota [...]
Genes (34): ADGRA3, ARHGEF7, BANK1, BCL2L10, CASZ1, CCDC77, CNTN4, COX10, CSMD1, DAB1, DEFB126, DUSP16, ETV1, HECW1, HSP90AB1, KIAA1217, KIF26B, LRRC47, LTBP1, MPP7, NGEF, NPAS3, NRXN3, PALM, PALM2AKAP2, PCDH9, PRSS21, RUNX2, SLC47A1, STK32B, SV2C, SWT1, TAFA5, WDR72

Column: 12915_2022_1449_MOESM1_ESM.xlsx-Supplemental_table_7-Unnamed_11
Genes (84): ANKRD27, ARHGAP44, ARHGAP9, ASGR2, BCL11B, BEND7, CEP295, CHRNB4, CHST11, CLCA1, CNTN4, CPXM2, CSMD1, CTNNA3, D2HGDH, DLC1, DMBT1, DOCK2, DOK6, DROSHA, EEF1A2, ERP27, EYS, FAT1, FGD3, FGF10, FLT4, FOCAD, FRMD4A, IGSF21, IMMT, KCNH7, KCNK10, KIAA1217, KIF16B, LINGO2, LMBRD2, LRRC38, LRRFIP1, LUZP2, MACROD2, MAGI2, MCUB, MEGF6, MYBPC1, MYO5C, NALF1, NFE2L2, NWD2, OSBPL10, PALM2AKAP2, PDGFC, PKIB, PLXNA2, PPFIBP1, PRDM16, PRKN, PSD3, PSMD14, PTPRN2, RALGPS1, RAPGEF4, RBFOX1, RBMS3, RELN, RHBDL2, SCARB1, SGCZ, SHANK2, SLC17A8, SLC30A10, SNED1, ST8SIA2, STOX1, SUSD1, TENM3, TMEM132D, TMEM201, TPCN2, TUNAR, UNC13C, WDR72, ZFHX3, ZNF385D

Column: 12915_2022_1449_MOESM1_ESM.xlsx-Supplemental_table_8-Unnamed_11
Genes (175): ABTB3, ADAMTS18, ADAMTS9, ADGRG3, AGBL1, ALOX5, ANKRD11, ANKRD22, ANKRD27, ANKRD44, ANKS1B, ANTXR1, ARHGAP42, ARHGAP44, ARSJ, ATOSA, BANK1, BCL11B, C10orf67, CAMK2D, CAMKK2, CAPN2, CASZ1, CCDC146, CDK10, CFAP74, CHRNB4, CHST11, CHST15, CNTN4, CNTN5, COBL, COL12A1, COL25A1, CPA1, CPXM2, CROCC2, CRYBG1, CSMD1, DEFB126, DIRAS2, DLC1, DLGAP2, DMRTA1, DNAH8, DOK4, DPYSL2, DROSHA, DUSP10, EEF1A2, EGF, EYA4, EYS, FARP2, FAT4, FGD3, FGF10, FGF12, FRMD3, FRMD4A, GABBR1, GABBR2, GALNT9, GJA1, GRIK2, GRIN3A, GRK5, IGF1, IL17B, IMMT, IP6K3, KCNK5, KCNQ1, KIAA1217, KIAA1958, KIF16B, KIF26B, KRT4, LDLRAD3, LINGO2, LMBRD2, LRRFIP1, LTBP1, MACROD2, MACROH2A2, MAGI2, MAPK12, MEGF6, MPP7, MRPS35, MYOCD, MYPN, NALF1, NCAPG2, NCOR2, NFASC, NFATC1, NIBAN2, NMUR2, NPAS3, NR1D2, NRIP1, NRXN3, OSTN, PACC1, PALLD, PALM2AKAP2, PANK3, PDZD2, PGCKA1, POU6F2, PPARGC1B, PPP2R5E, PRKCH, PRKN, PRSS41, PSD3, PTK6, PTPRN2, PTPRS, QSOX2, RBFOX1, RBMS3, RGS10, RIMBP2, S1PR5, SCARB1, SCYL2, SEL1L2, SEPHS1, SGCZ, SH3RF2, SIGLEC1, SIPA1L2, SLAMF1, SLC13A3, SLC30A10, SLC47A1, SLC6A11, SLC6A5, SLCO3A1, SOX5, SPINK5, ST6GAL1, ST8SIA2, STK32B, SUSD4, SV2C, SWT1, TAFA5, TAP2, TENM3, TENT5A, TLR1, TMED3, TMEM117, TMEM132D, TMEM207, TPH2, TRAP1, TRIM71, TRPM3, TRPV3, TRUB2, TTC21B, TUNAR, UNC13C, UTRN, WASHC4, WDR7, WDR72, WWOX, XXYLT1, ZFHX3, ZNF441

Column: 12915_2022_1449_MOESM1_ESM.xlsx-Supplemental_table_9-Unnamed_11
Genes (100): ADAMTSL3, ADGRG1, ALDH1A2, ANKRD11, ARHGAP25, ARHGAP44, BCL11B, BMP1, BNIP3L, C12orf42, CADPS, CCDC69, CCND3, CDC123, CHRNB4, CNKSR3, CNTN4, CPNE4, CRYBG1, CSMD1, CTBP2, D2HGDH, DAPK1, DDX50, DMBT1, DMRTA1, EBF2, EEF1A2, EEPD1, EPRS1, ESPNL, FAM107B, FANCA, FAT4, FRMD4A, GALNS, GALNT3, GCLC, GMEB2, GOLGA3, GRB10, GRK5, HHAT, HNF4A, IL10RA, INPP5A, ITPK1, KCNK5, KLHL30, LARS1, LINC02210-CRHR1, LINGO2, LRRFIP1, MBP, MCUB, METAP2, MMP27, MROH7, MYBPC1, MYPN, NCOR2, NELL1, NFATC1, NME7, NOSTRIN, OSBPL10, PABPC4, PALM2AKAP2, PDGFC, PLEKHG1, PRDM5, PSD3, RALGPS1, RGS10, ROR2, RREB1, SGCZ, SIGLEC1, SIPA1L2, SLC24A4, SLC30A10, SLC35F3, SLC7A9, SLIT3, ST6GAL1, STIMATE-MUSTN1, STK17A, SURF6, SUSD1, TBC1D5, TCF7L1, TFDP2, TMEM132D, TPCN2, TPPP, TRMT9B, TSPAN8, UBE2H, WWC1, ZNF787

Column: 12915_2022_1449_MOESM1_ESM.xlsx-Supplemental_table_10-Unnamed_11
Genes (124): ACSF3, ADAMTS16, ADAMTS9, ADGRG1, AGBL1, ANKS1B, ANO5, BICD1, BMP1, C12orf42, CAMK1D, CAMK2D, CAPSL, CCBE1, CCDC3, CERS6, CFAP44, CLMP, CNKSR3, CNTN1, COL12A1, COL25A1, CPXM2, CRYBG1, CSMD1, CTNNA3, DAAM2, DNAH11, EBF2, EFCAB14, EP400, ESR1, EYS, FGD4, FHL2, FLT1, FLT4, FOCAD, FRMD4A, GABBR2, GADL1, GHR, GLE1, GPC6, GRK5, HHAT, HNF4A, HSD17B3, IRAK2, KAZN, KCNJ10, KCNK2, KCTD15, LASP1, LDLRAD3, LHFPL3, MACROD2, MAPK11, MBP, MCM10, MGAT5, MMP20, MSR1, MYO16, NALF1, NEBL, NELL1, NFASC, NLRC3, NOL8, NRXN3, OGFR, ONECUT2, OSBPL10, PALM2AKAP2, PDGFC, PDSS1, PDZD2, PGCKA1, PHIP, PLAGL1, PLCL2, PLD5, PLEKHG1, PLXNA2, POLR3D, PPP2R5E, PRICKLE1, PRKCH, PSD3, PTPN3, PTPRN2, RALGPS1, RASL12, RBMS3, SAFB2, SASH1, SGCZ, SINHCAF, SLC4A10, SMIM12, SMOC2, SNED1, SPTAN1, ST6GAL1, STAB2, STX11, SWT1, SYK, TBC1D1, TIAM2, TMEM255B, TMTC1, TNR, TPCN2, TRPM3, UBASH3B, UNC13C, WDR7, WWOX, XXYLT1, ZFHX3, ZNF385D, ZNF79

Column: 12915_2022_1449_MOESM1_ESM.xlsx-Supplemental_Table_11-Unnamed_11
Genes (22): ADAMTSL3, AMPH, BNIP3L, C1D, CCR3, CNTN4, COL12A1, CPNE2, CPNE4, CPXM2, CRYBG1, ITPR2, KCNQ2, MACROD2, MACROH2A2, MAPK8IP2, MTMR7, PTPN3, SLC24A4, SPOCK3, TUSC3, VAT1L

Column: 12915_2022_1449_MOESM1_ESM.xlsx-Supplemental_Table_12-Unnamed_11
Genes (26): ADAMTS2, ADGRA3, AMBP, CCDC27, CDH6, CHST15, CRYM, CTNNA3, CYP2F1, DISP1, DNAH11, FAT1, GRM4, KIF16B, LPCAT1, LTBP1, MPP7, NGEF, NUP205, RASA3, SLC35F3, SPIRE2, SRFBP1, STK32B, TAFA5, WDR72

Column: 12915_2022_1449_MOESM1_ESM.xlsx-Supplemental_Table_13-Unnamed_11
Genes (224): ACSF3, ADAMTS16, ADAMTSL3, AGBL1, AJAP1, AMBP, ANAPC5, ANK2, ANKRD44, APRT, AQP7, ARHGAP42, ASCC3, ATG4B, BSG, BTBD16, C12orf42, C14orf132, CACNA2D3, CAMK1D, CAMK2D, CARMIL1, CCDC146, CCDC3, CCND3, CDC123, CDH22, CDH23, CFAP44, CFAP54, CHRNB4, CHST11, CHST15, CHST8, CIAPIN1, CLMP, CLTCL1, CNIH3, CNN2, CNOT4, CNTN1, CNTN4, CNTN5, CPNE4, CPXM2, CSMD1, CTNNA2, CTNNA3, DIRAS2, DNAH11, DTWD2, DYNC2I1, EGF, EPHA8, ERFE, ESR1, ETV1, EYS, FAM107B, FANCA, FGD3, FHL2, FNBP1, FRMD4A, GABBR1, GABBR2, GALNT14, GNAI1, GPC6, GPR132, GRK5, HACD4, HECW1, HLA-B, HLA-DMB, HLA-DOA, HSD17B3, HSDL2, IDUA, IFFO2, IPO8, IRAG2, IRAK2, ISM2, ITPR3, KAZN, KCNQ1, KCNQ2, KCTD15, KIAA1217, KIAA1958, KIF16B, KIF26B, KLHL30, KRT1, KRT79, LDLRAD3, LDLRAD4, LHFPL3, LINGO2, LMX1A, LOXHD1, LRRC38, LRSAM1, LTF, LUZP2, MACROD2, MAPK12, MCPH1, MEGF6, MGAT5, MPP7, MTMR7, MYOCD, NADSYN1, NALF1, NCALD, NCBP2, NECTIN1, NELL1, NFE2L2, NINJ1, NLRC3, NMD3, NNT, NR1D2, NRXN3, NT5C1A, ODF2, P2RX7, PACS2, PALM2AKAP2, PDZD2, PDZRN4, PEBP4, PGCKA1, PHIP, PIWIL2, PLAGL1, PLD5, PLXDC2, PLXNA2, PPARGC1A, PRDM16, PRDM2, PRDM5, PRICKLE1, PRKCE, PRKCH, PRKN, PRR16, PSD3, PSME3IP1, PTPN3, PTPRN2, REEP1, RELL1, RESF1, RFX2, RFX7, RGS10, RHCG, RNF168, ROR2, SAMD7, SCARB1, SFRP4, SGCG, SGCZ, SIGLEC6, SIPA1L2, SLC26A8, SLC28A1, SLC30A10, SLC36A1, SLC47A1, SLC4A10, SLC6A1, SLC7A9, SMIM1, SMIM12, SMOC2, SNED1, SPOCK3, SPRYD3, SPTAN1, ST6GAL1, ST8SIA2, STAB2, STK32A, STK32B, STMP1, SUB1, SWT1, SYNPR, TACC2, TAFA5, TBC1D1, TENM3, TMEM132D, TMEM201, TMEM53, TMEM63B, TRAF3IP3, TRDN, TRMT61A, TRPM3, TSPAN18, TSPAN8, TUNAR, UAP1L1, UBASH3B, UNC13C, UTRN, VAT1L, WBP11, WDR7, WDR72, WWC1, XXYLT1, ZHX2, ZNF236, ZNF439, ZNF787

Column: 12915_2022_1449_MOESM1_ESM.xlsx-Supplemental_Table_14-Unnamed_11
Genes (21): AGPAT4, AKAP7, ANTXR1, ATP1B1, DPYSL2, EEPD1, FRMD4A, ITPR2, MACROD2, MAP3K20, NDST1, NOSTRIN, PLEKHH1, PRDM13, PRDM16, SGCZ, SVEP1, TET1, TSPAN18, WWC1, ZNF385D
